Paper: PMC4322610
Gene lists read by software from the paper's tables and supplementary files (Rummagene). Names were converted to human gene symbols, whatever the organism studied; row order is not kept.

Column: dddt-9-695.nxml--Unnamed_0
Genes (6): F2, F5, F3, ATP5PF, F7, F8
